Paper: PMC10201676
Source: Rummagene, which extracts columns of genes from supplementary tables. Genes are given as human symbols even where the study used another organism, and not in the table's order.

Column: mmc1.docx-0-Target_molecule
Caption: Multimedia component 1
Genes (8): ALKBH5, FTO, METTL14, METTL3, WTAP, YTHDC1, YTHDF1, YTHDF3
